Paper: PMC10232446
Gene lists read by software from the paper's tables and supplementary files (Rummagene). Names were converted to human gene symbols, whatever the organism studied; row order is not kept.

Column: 41598_2023_35011_MOESM1_ESM.xlsx-Supplementary_table_4-Unnamed_1
Caption: this study was approved by the Swedish ethical committees in Lund and Gothenburg (Dnr. 2006/9**1**)  Supplementary Tables
Genes (9): COL15A1, COL14A1, COL6A5, COL21A1, COL24A1, COL6A6, COL5A3, COL28A1, COL13A1

Column: 41598_2023_35011_MOESM1_ESM.xlsx-Supplementary_table_4-Unnamed_3
Caption: this study was approved by the Swedish ethical committees in Lund and Gothenburg (Dnr. 2006/9**1**)  Supplementary Tables
Genes (89): FBLN2, IGFBP4, TNXB, SRPX, POSTN, MFAP1, POMZP3, MFAP4, EDIL3, CRISPLD2, MATN3, AGRN, LAMC2, LAMA2, FGA, SMOC2, MMRN2, FBLN1, LRG1, EFEMP2, VWA2, NID1, SPARC, IGFBP2, ELN, CRIM1, ABI3BP, NTNG1, TNC, NTN1, CRELD1, THBS3, IGFBP3, IGFBP5, FGG, CRISPLD1, SLIT2, DMBT1, EFEMP1, EMILIN1, MXRA5, LTBP3, THBS2, LTBP1, FN1, EMILIN2, NPNT, NID2, LAMA3, MFAP3, SVEP1, PXDN, MATN2, IGFBP6, FBLN5, GAS6, FBN1, SNED1, AEBP1, SRPX2, LAMA4, LAMB1, LAMA5, LAMA1, NDNF, LGI3, SPON2, VWA1, VWA7, TGFBI, TSKU, PCOLCE, VWA5A, TINAGL1, LAMB3, THSD4, ECM1, NTN4, MFGE8, PAPLN, THBS1, LTBP2, IGFBP7, LAMB2, FRAS1, LTBP4, HMCN1, CRELD2, LAMC1

Column: 41598_2023_35011_MOESM1_ESM.xlsx-Supplementary_table_4-Unnamed_4
Caption: this study was approved by the Swedish ethical committees in Lund and Gothenburg (Dnr. 2006/9**1**)  Supplementary Tables
Genes (38): BMPER, MGP, DPT, MFAP5, EMID1, LAMC3, ECM2, COMP, NELL2, SPON1, NTNG2, LGI4, PCOLCE2, RELN, COLQ, GLDN, MFAP2, CILP, SPARCL1, RSPO3, FBN3, CTHRC1, FGL2, THBS4, VWF, IGSF10, SLIT3, TNFAIP6, SBSPON, FBLN7, LGI2, HMCN2, RSPO2, RSPO1, MMRN1, VWA3A, SPP1, TECTA

Column: 41598_2023_35011_MOESM1_ESM.xlsx-Supplementary_table_4-Unnamed_5
Caption: this study was approved by the Swedish ethical committees in Lund and Gothenburg (Dnr. 2006/9**1**)  Supplementary Tables
Genes (7): FBN2, SMOC1, VWCE, ZP3, KCP, VWDE, ZPLD1

Column: 41598_2023_35011_MOESM1_ESM.xlsx-Supplementary_table_4-Unnamed_6
Caption: this study was approved by the Swedish ethical committees in Lund and Gothenburg (Dnr. 2006/9**1**)  Supplementary Tables
Genes (10): FMOD, HAPLN3, LUM, DCN, HSPG2, SPOCK2, BGN, SRGN, VCAN, SPOCK1

Column: 41598_2023_35011_MOESM1_ESM.xlsx-Supplementary_table_4-Unnamed_7
Caption: this study was approved by the Swedish ethical committees in Lund and Gothenburg (Dnr. 2006/9**1**)  Supplementary Tables
Genes (7): OMD, PODN, ESM1, PRG4, PRELP, OGN, ASPN

Column: 41598_2023_35011_MOESM1_ESM.xlsx-Supplementary_table_4-Unnamed_9
Caption: this study was approved by the Swedish ethical committees in Lund and Gothenburg (Dnr. 2006/9**1**)  Supplementary Tables
Genes (68): CSPG4, SFTPA1, LGALS9, PLXNA3, SDC2, OVGP1, SEMA4C, CLEC2B, SFTA2, SFTPA2, SEMA4A, SEMA3B, ANXA5, SEMA3A, SFTPB, SDC4, SEMA4F, SEMA3F, LGALS1, ANXA2, PLXNA2, COLEC12, SEMA4D, C1QTNF1, SEMA3E, SDC3, ANXA8L1, PLXNB3, CLEC11A, MUC20, GPC4, ELFN2, ANXA6, SEMA5A, LGALS8, ANXA1, ANXA3, PLXNB2, MUC1, SFTPD, ANXA8, GPC1, LGALS3, GPC6, SEMA7A, SDC1, PLXDC2, LMAN1, FREM2, MUC4, PLXND1, PLXNC1, PLXDC1, SEMA3C, SEMA6C, PLXNB1, C1QTNF6, PARM1, SFTPC, SEMA4G, ANXA11, MUC15, CLEC2D, PLXNA1, SEMA4B, ANXA4, GPC3, ANXA7

Column: 41598_2023_35011_MOESM1_ESM.xlsx-Supplementary_table_4-Unnamed_10
Caption: this study was approved by the Swedish ethical committees in Lund and Gothenburg (Dnr. 2006/9**1**)  Supplementary Tables
Genes (31): C1QTNF7, CLEC3B, CLEC7A, FCN3, SEMA3D, CLEC4D, CLEC5A, PLXNA4, SEMA6D, C1QTNF2, C1QA, CLEC4A, SEMA3G, CD209, CLEC10A, C1QTNF3, C1QB, CSPG5, CLEC4E, CLEC18A, C1QTNF5, CLEC1A, EMCN, ITLN2, CLEC14A, SEMA6A, FREM1, SEMA6B, CLEC12A, C1QC, FCN1

Column: 41598_2023_35011_MOESM1_ESM.xlsx-Supplementary_table_4-Unnamed_11
Caption: this study was approved by the Swedish ethical committees in Lund and Gothenburg (Dnr. 2006/9**1**)  Supplementary Tables
Genes (6): ANXA9, MUC5B, GREM1, MUC16, ANXA10, MUC21

Column: 41598_2023_35011_MOESM1_ESM.xlsx-Supplementary_table_4-Unnamed_12
Caption: this study was approved by the Swedish ethical committees in Lund and Gothenburg (Dnr. 2006/9**1**)  Supplementary Tables
Genes (95): ADAM10, CTSC, CTSO, FAM20A, ADAMTS13, CSTA, FAM20C, ADAMTS2, ADAM8, SULF2, ADAM15, TIMP3, PAMR1, MMP9, CTSB, CST3, ADAMTS9, SLPI, SERPINE1, CTSZ, MMP2, ADAMTS15, HPSE, LOX, SERPINB9, CTSD, NGLY1, HYAL1, CD109, SERPINI1, ADAM17, MMP7, PLOD1, CTSE, MMP14, PLAU, FAM20B, CTSA, TGM1, CST6, SERPINB8, EGLN2, ADAM9, P4HTM, HYAL3, CTSH, MMP25, OGFOD1, ADAMTSL4, OGFOD2, MMP28, ADAM28, LOXL4, SERPINE2, LOXL2, CPAMD8, HTRA1, SULF1, PLOD3, PLOD2, PAPPA, KAZALD1, EGLN1, TIMP2, C17orf58, TIMP1, PCSK6, CTSK, P4HA2, BMP1, P4HA1, CTSL, CTSS, SERPINA1, SERPINF1, ST14, PCSK5, LOXL1, CTSF, ADAMTS1, SERPINB6, MMP17, MMP24, ADAMTS7, SERPING1, HYAL2, SERPINF2, SERPINA3, CSTB, PLAT, SERPINH1, PRSS12, MMP15, TGM2, SERPINB1

Column: 41598_2023_35011_MOESM1_ESM.xlsx-Supplementary_table_4-Unnamed_13
Caption: this study was approved by the Swedish ethical committees in Lund and Gothenburg (Dnr. 2006/9**1**)  Supplementary Tables
Genes (35): ADAMTS3, ADAM12, LOXL3, ADAMTS5, A2M, ADAM33, ADAMTSL2, TLL1, MMP23B, F10, PZP, ADAM19, ADAM23, ADAMTS17, F13A1, ADAMTSL3, ADAMTS10, MASP1, ITIH5, ITIH4, EGLN3, HTRA3, ADAMTS12, AGT, TIMP4, ADAMTS6, CTSW, ADAMTS8, CST7, HPSE2, ADAM22, MMP19, ADAMTSL1, ADAMTS4, ITIH3

Column: 41598_2023_35011_MOESM1_ESM.xlsx-Supplementary_table_4-Unnamed_14
Caption: this study was approved by the Swedish ethical committees in Lund and Gothenburg (Dnr. 2006/9**1**)  Supplementary Tables
Genes (18): MMP10, CTSV, SERPINB4, TGM5, MMP3, TLL2, PI3, MASP2, SERPINB7, SERPINB3, SERPINB5, MMP1, F12, A2ML1, PRSS3, SERPINB2, ADAMTSL5, SERPINB13

Column: 41598_2023_35011_MOESM1_ESM.xlsx-Supplementary_table_4-Unnamed_15
Caption: this study was approved by the Swedish ethical committees in Lund and Gothenburg (Dnr. 2006/9**1**)  Supplementary Tables
Genes (98): BTC, TGFB2, EREG, FST, GDF11, S100A4, MEGF9, BMP8B, TGFA, TNFSF15, LIF, CXCL8, CCL20, VEGFB, GDF15, CX3CL1, MST1, S100A2, CTF1, S100A11, WNT2B, PTN, BMP2, MEGF6, CCBE1, S100A6, ZFP91, HHIP, CCL28, CLCF1, WNT5B, FSTL3, TNFSF9, TNFSF12, TNFSF10, IL1B, IL18, EGFL7, MEGF8, CXCL1, TNFSF13B, INHBA, ANGPTL4, FGFBP1, CRLF1, PSPN, MDK, S100P, TGFB1, EGF, CRLF3, FSTL1, BMP3, EDA, FGF7, WNT7B, WNT3, CSF1, SFRP1, IGF2, IL1RN, WFIKKN1, WIF1, PGF, AREG, PIK3IP1, PDGFC, HCFC2, ANGPT1, EGFL6, WNT9A, TNFSF4, PDGFA, IL34, CXCL2, TGFB3, FGF2, NRG1, HCFC1, KITLG, WNT4, S100A8, CXCL3, S100A13, S100A9, WNT5A, S100A14, WNT7A, IL15, VEGFA, BMP4, VEGFC, ANGPTL2, CXCL5, HBEGF, S100A10, S100A16, TNFSF13

Column: 41598_2023_35011_MOESM1_ESM.xlsx-Supplementary_table_4-Unnamed_17
Caption: this study was approved by the Swedish ethical committees in Lund and Gothenburg (Dnr. 2006/9**1**)  Supplementary Tables
Genes (14): AMH, WNT10A, EPGN, CXCL6, S100A1, FLG, FGF11, ARTN, BMP7, NTF4, NRTN, IL1A, GDF5, CXCL14

Column: 41598_2023_35011_MOESM1_ESM.xlsx-Supplementary_table_5-Supplementary_table_5_Core_matrisome_proteins_detected_in_75_of_replicates_from_untreated_healthy_AEC_at_day_13_of_culture
Caption: this study was approved by the Swedish ethical committees in Lund and Gothenburg (Dnr. 2006/9**1**)  Supplementary Tables
Genes (62): CCN1, COL21A1, FGB, NID2, COL6A1, VWA1, COL6A5, FGA, COL4A2, COL4A3, COL16A1, LAMA5, COL3A1, COL14A1, FMOD, LAMC2, LAMA4, TINAGL1, LUM, TGFBI, COL4A4, FBN1, NID1, COL5A1, MFGE8, NPNT, MFAP4, LAMB3, HSPG2, SBSPON, COL1A1, OGN, TNC, FGG, COL6A2, COL4A5, LAMB1, PRELP, LAMB2, COL12A1, FBLN5, DCN, BGN, THBS1, FN1, COL6A3, DPT, COL5A2, ASPN, POSTN, LAMC1, COL4A1, COL6A6, LAMA3, EFEMP1, COL5A3, COL2A1, EMILIN1, VTN, AGRN, COL8A1, COL1A2

Column: 41598_2023_35011_MOESM1_ESM.xlsx-Supplementary_table_6-Unnamed_1
Caption: this study was approved by the Swedish ethical committees in Lund and Gothenburg (Dnr. 2006/9**1**)  Supplementary Tables
Genes (1340): KLHL25, COLEC12, TLR2, PIGR, SHFL, SNCAIP, KCNJ15, XK, ITGA4, ZC3H12A, COL16A1, N4BP3, TGFBR1, NCF2, GMDS, TGFBI, MEDAG, ANLN, BPIFB1, RGCC, ATP12A, ABCA1, AFAP1L2, PRR36, ARRB2, SLC25A37, HAP1, SYNPO, NMNAT3, CDK14, HAL, CLTCL1, GPD1L, SERPINB3, UPK3B, BCL11A, BASP1, IQGAP2, AKT3, SMIM10L2A, NPR3, POLE2, LIX1L, P4HA2, TRPV4, LAYN, PHYHIP, DUOX1, RAD51AP1, NHS, PLA2G4C, LRATD1, ANKRD35, C1R, EVC2, ADAMTS1, RMI2, PLAC8, MAF, CP, SELENBP1, APOO, KCNJ8, SMURF2, FOXL1, SLITRK6, EMP3, LAMP3, STS, CDKN2B, ACTRT3, NR4A2, AFF3, EPN3, MTMR11, CYP2B6, GKN2, MATN3, CAPNS2, CEBPD, TRO, LCP1, RECK, ZFP92, SULT1A2, FNDC4, MT1G, EFNA1, GCAT, NKX3-1, ORC1, CCNA1, TMT1B, HS3ST1, HEYL, CCDC112, SYT8, NLRP1, CDC6, ARHGAP22, PADI1, LIPG, ERICH2, TPST1, FLNB, AGR2, MCRIP2, CXCL17, CPM, CDH3, RALA, HKDC1, NMU, ID4, SLC26A2, STX2, NTM, LCN2, FMO5, ATP13A4, RASL11A, ZNF750, KCTD11, INAVA, SULF2, TTC39A, IL6R, PLOD2, KIF2C, AUTS2, TTYH3, CD36, ABCA3, GALNT10, PARVB, CEACAM6, TRPC6, RIPOR1, ITGB5, STX19, ST3GAL2, CYP3A5, GLT8D2, LIMK1, CYP1B1, CITED4, DTNA, ABCG1, TMEM92, SLC16A11, LPL, SHROOM4, ZFHX3, STC1, FSTL3, HIVEP1, THEMIS2, FMNL1, ANKRD29, WFDC5, MAOA, HPGD, CADM1, CLCA2, SYTL1, SETBP1, DLGAP5, RRM2, EPGN, GALM, KLC3, RNF150, MLXIP, TMEM143, PSORS1C1, SERPINB1, KRT19, DENND5B, PEAR1, SLC31A2, AQP3, GDF15, EFCAB13, TNFSF10, GNMT, ADRA1B, CPEB3, EMP1, PRSS23, PRR5L, CSGALNACT2, LGI3, KAZALD1, CSF1, COL8A2, PCCB, TMEM106A, SYT11, VEPH1, GPC3, CCN2, GLIPR2, SPNS2, NDC80, CPAMD8, OVOL2, CCN5, MMD, IL33R, EDIL3, SERPINB2, CALD1, RELB, SLC29A1, KLF10, GCNT3, ECE1, CYSRT1, ADTRP, SLAMF7, LOXL2, CXCL14, PAQR7, PLAAT5, IZUMO4, COL4A3, JCAD, NUF2, GPR161, EHD3, GINS2, SYBU, DZIP1, TRIM29, PXMP4, SLCO2A1, TGFB1I1, SYNGR3, TREM1, ELFN2, LBH, LIMS2, SH3KBP1, VASN, ACTN1, APBB2, SHANK3, AVPI1, SFRP1, BMP2, PSCA, ANKRD1, A2ML1, CCDC71L, TNC, CKMT1A, MICAL1, RAPGEFL1, SOD3, SLC40A1, RTTN, HMMR, NREP, NAV3, TRAF1, SPC24, LDHD, PCLAF, SLC29A4, LPCAT2, SERPINE2, MOB3B, CCDC8, SLCO4C1, POU2F3, OCIAD2, ADM2, PTAFR, NOD1, NRIP3, KBTBD11, CYGB, THRB, IL15, NCK2, DSE, MSANTD3, CKLF, TGM1, NECAP2, SPINK5, PLEKHO1, CXCL1, TMEM255B, ARHGAP20, LRP12, TSPAN7, ATP10A, SYT12, S100A14, HMGN5, ASAP2, MBNL3, NUDT7, LAMA3, ARAP3, TTC7B, RASGRF2, MYO10, PLIN5, EGF, KCTD17, FSTL1, MKNK2, CYP4F11, KCNK5, HAPLN3, TFCP2L1, CKMT1B, SOX2, CENPM, KIAA1549, ABHD17C, PTPRF, ABCA12, CD164L2, VANGL2, KIRREL1, COL4A4, NDRG4, CACNA2D2, INPP5J, FERMT1, TOP2A, BDH1, ANGPTL4, HSPD1, FAM43A, PALLD, SFTA2, SLPI, RNASE1, ATP5F1B, INPP4B, BUB1B, EVA1A, NEGR1, ZSWIM4, SERPING1, CDK1, CTH, CRCT1, DBP, MSH5, KRT13, DTL, ADAMTS15, OPTN, MCMDC2, PARPBP, SEPTIN5, EPSTI1, CDC45, KIT, ADAMTS9, WNT5B, TMEM163, FAM171A2, BIRC5, ZWINT, VAV3, ARSB, LARGE2, CCDC102A, ZXDB, BCAS1, ZBTB7C, FASN, DOK7, BNIPL, MAN1C1, IL17RD, SLC7A7, MEX3D, MMP25, CEP170, ADHFE1, ID1, PIR, PHLDB1, DDIT3, UBE2C, PODXL, LPAR5, FMO2, C1QB, FA2H, CLCF1, SULT2B1, VGLL3, PLCB4, H2AC25, YPEL2, ITGAV, PEA15, DNM1, ATP5MC1, ULK1, ARHGEF40, HSPA12A, COL5A2, GSDMC, CPA4, COL6A1, POSTN, E2F7, RRAD, OPN3, CYP4F3, COL1A1, SLC5A5, SGCB, TP53I3, FN1, SULF1, ADH7, CDH2, SYT17, SACK1D, SEMA4C, BEND7, DAAM2, PPP1R3E, ST6GALNAC4, RIPOR2, KLF15, CROT, PTTG1, ROS1, FOXM1, SYDE1, NHERF1, PLEKHN1, ADAMTSL4, CACNB3, MAP3K8, FNDC3B, MXRA8, TRIO, C1QC, HGD, ABLIM2, MYADM, BMF, ACSS2, QPCT, ANKRD24, TMEM47, PGC, FGD6, CDKN2C, AHNAK2, GAL3ST4, MAD2L1, DUSP2, CTXN1, PAX8, LAMC2, NCMAP, SMURF1, GLIPR1, FGFBP1, DLL1, KLK10, C1S, LRP2, CEL, GRIN1, DYSF, CLGN, NAV2, PTPRK, ASF1B, GDA, PMEPA1, PHEX, CCDC141, ITPRIP, TTK, ARSI, ADGRF4, SMIM3, CXCL8, NDUFAF4, DOCK11, VCAN, STEAP3, PPARGC1A, HSPA4L, EXO1, PCP4L1, FUT6, NOTCH3, KCNG1, MAMDC2, DHRS11, DLK2, MEX3A, CHCHD10, ITGB6, KCNJ5, EIF5A2, RSAD2, IL33, APOD, CARD11, WIF1, HES2, GDPD5, SPOCK2, PID1, ZSCAN2, SFXN3, PLAAT3, SPHK1, SNX10, LPXN, NICOL1, RHCG, PDGFC, IL20RB, RAD54L, EPHX2, CLIC3, BCAM, RYR1, CFAP20DC, SPECC1, ANPEP, HLF, NECAB1, PLEKHS1, ACTBL2, SEMA4A, NFKBIE, CD14, TMEM51, MISP, IQGAP3, LY6K, TANC2, ACSM3, RARA, SNCG, KCND3, MROH6, MCCC1, ABCC9, MYO1G, MLPH, EVA1C, SHMT1, CRTAC1, ELK3, RAB7B, SRGAP3, DNAJC12, LTF, KIF4A, NXPH4, ATP2C2, PPM1L, PC, NACAD, SLC17A9, LRRC4, PLAU, CYP4X1, OLFML2A, EFHD1, PLCXD1, CHST2, FUT4, SLC36A1, BRI3BP, LOX, HMGA2, ANO6, UHRF1, ZDHHC2, HYAL1, PKMYT1, DIPK1B, ZNF367, DEGS2, CREB5, KRT15, GLUL, NNMT, CMBL, PLXDC1, MRTFA, IL20RA, C1orf116, MESP1, CYP4B1, TIAM1, UGT1A6, UBASH3B, ZNF704, TMCC2, PNMA1, KRT17, NDRG2, ALDH1L1, CLIP3, FBXO2, SAMD9L, TAGLN, CDC25C, PMP22, CACHD1, FOS, RHOBTB1, ITGA1, FNIP2, G0S2, AMY2B, GREB1, TUFT1, SEMA7A, NCAPG, CYP26B1, CD44, TSHZ3, SLC29A2, CDH6, PRSS27, CRLF1, KLF12, GCLC, EBF4, MAP7D2, DCXR, PEG10, HMOX1, FOLR1, SACS, LMCD1, ANOS1, C1QA, SPINK1, POLQ, GNB4, RUSC2, SEMA3A, COL18A1, AEBP1, TMCC1, PDLIM4, STX1A, TBC1D30, EEPD1, PPP1R1B, RASGEF1B, EAF2, ALDH1A1, TPX2, PDGFA, KIF3C, B3GLCT, CDH11, HSD11B2, SFXN2, RIGI, VTCN1, SULT1C2, WNT10A, HP, EPHB2, MAP1B, PDLIM7, PIP5K1B, TNFSF15, GJA1, SHC2, ATP2A3, FSD1L, PPP1R14C, RBP1, SMOX, F2R, DUOXA2, RARB, TRAF5, CPB2, TNNI2, H2BC21, TRIM58, GBP6, SLC16A7, PHKA1, FEZ1, CXCL5, TK1, ERC2, CLU, SBK1, VSIG4, NAV1, MCAM, SLC15A2, JAG1, SFTPA2, MAPK15, BMERB1, HCLS1, GPX7, FBLIM1, PACS1, HPSE, MARCKS, FMNL3, PTGS2, RAB38, WNT5A, BICDL1, GPR68, ORAI2, KIFC3, GPR157, SYNGR1, BZW2, CFB, KCP, FADS3, ARHGAP26, LFNG, TRIM47, GALNT5, CDKN3, ANGPTL2, MAPK8IP2, NEDD9, PTPRH, GSR, PIEZO1, LIMD2, SUSD2, RORB, HROB, STON2, FAM167A, KIF26B, PYGB, ZEB1, NUAK1, ALDH3A1, COL12A1, LDHB, VSNL1, IL1A, AHCYL2, SCD5, LRP1, GALNT12, PON3, CDCA7, IFNAR2, LGALS1, FAM111B, MUC20, FKBP5, CRABP2, PTPN21, PCDHGC3, JARID2, INHBB, DUOX2, CCDC9B, SEC14L2, MRC1, TMEM63C, TYMP, CTNNB1, CLIP2, SDR16C5, SULT1A1, FBXO32, DUOXA1, GUCY1A1, KRT23, PCDHGB7, TROAP, LTBP2, KATNAL1, MFGE8, NAGK, MTSS1, MEX3B, SLC2A6, CNTN1, LARP6, ZSCAN20, LMNB1, RIMS3, KLF7, TLCD1, CAPN8, MUC15, KRT4, PLAAT2, SHH, ARHGEF28, XKRX, SORL1, KALRN, EDNRA, MMP28, TSPAN8, TCF7, C12orf75, AZIN2, PALM, ELAPOR1, CTIF, CRACDL, GPAT3, ADGRF1, MPZL2, CHST10, MFAP4, ALDH1L2, RASGRP1, S1PR3, SFTPD, TNS3, LONRF2, MUC21, ERN2, LRRN1, RAB27B, SNCA, VAV1, SMIM5, AURKB, LRAT, GABBR1, TUBB3, AGR3, BAMBI, JMJD7-PLA2G4B, PLA2G4F, PCDHGB5, ELF5, RAB3B, GUCY1B1, THBS1, SPRR1B, PLXDC2, FAM153A, TNFAIP2, SMTN, KRT6B, PAPPA, TMC7, MRAS, FOXJ1, GPR176, AMIGO2, ACKR3, FRMD6, PRR15L, CYP1A1, LRG1, PADI3, ZBED2, PARM1, SLC25A4, BCAT2, VEGFA, CLDN16, MELTF, PITPNM2, PGF, CA2, LTB4R, IGFBP7, FAM171A1, GPC4, DPYSL3, KPNA7, NEURL1B, SLC2A14, MAML3, CYP24A1, ENC1, STON1, S100A6, RASSF4, HRH1, PIK3CD, PIM3, NT5E, KIF20A, RASSF5, RNF144A, PGBD5, HIBCH, EYA1, TTPAL, TPM1, MID1IP1, ABL2, NPNT, EFEMP2, CST6, COL9A2, SNTA1, PDZK1IP1, SLC16A9, MYLK, LAMB3, BMPR2, MYRF, GGT6, MCM6, KLK13, MCUB, SLC16A12, CMTM3, S100P, SLC45A3, CSTA, PPP1R3B, MUCL3, KLF11, GPRIN1, CLCA4, CH25H, FMC1, SCARF2, DAPK1, SATB2, MDK, CKB, ZNF853, ZNF532, IVNS1ABP, TENT5C, TMEM132A, PKIG, TYRO3, INHBA, ZBTB46, SLC67A1, CERCAM, EEIG2, USP35, KLHL13, LAMA4, SCGB1A1, PTPRQ, PCCA, GOLT1A, PDPN, VEGFC, GOT1, FLRT2, PITX1, EBPL, TTC32, IFI27, KLK7, LRRK2, SERPINA3, PCSK6, NAPSA, KCNMA1, AHCY, LIF, ARID5A, PIK3IP1, MCOLN3, CDC20, PTPRZ1, HLA-DQA1, KDELR3, IKZF2, PCDHAC1, SPEG, PLA2G3, CYBB, WFDC12, TMEM91, GPNMB, PHETA2, E2F1, DSC2, PGCKA1, STARD9, LIPE, IGF2, AKR1B10, GPC6, PROM2, TPRG1, IL1RN, TNFAIP8, RASA3, SPOCK1, EIF4EBP3, RHBDF2, FRMD4A, MMP14, SERPINE1, PCED1B, ALDH1A2, PHYH, FAM20C, COL7A1, EFNB2, PLD5, ARG2, SRC, CDYL2, MYBL2, SFTPC, C1orf210, CHST9, AREG, BICC1, ARL4D, UPK1B, WNT7A, ITGA2, CLYBL, LAMB1, MMP7, GRK5, NPR2, CYB5A, PBK, GRIN3B, SPRR2D, TACC3, PXDN, GSTA4, COL4A1, PLAUR, GPRC5B, RAB3A, SMAD7, SAMSN1, NFE2L3, RAET1E, ZNF486, COTL1, SRPX, PPL, ASIC1, CTSE, CHI3L1, TMEM150C, NCAPH, SERPINA1, LYL1, ABTB2, SPOCK3, FXYD3, AQP5, ADAT2, RPS4X, FAM184A, SPSB1, STK32A, DLL4, GBP4, ATP8B2, CHRNB1, VSIR, KRABD3, TUBA1A, EYA2, MARS2, LTBP1, DAB2, PTHLH, MYL9, CEP55, RUNX2, PNLIPRP3, RAET1G, GPX3, CNTNAP2, ADH1C, TNFRSF19, ACE2, EMILIN1, SSC4D, LRRC49, S100A9, MPC1, CCDC74A, TIMP2, SUGCT, ITPR3, SH3PXD2B, ELF3, SSBP3, KDR, SORCS2, VIM, ATP1A1, DCLK1, TACC2, ALOX5, COL5A1, IFIT3, TREM2, TRAM1, C10orf95, NRK, HCAR2, ETS1, PGBD1, TMEM44, CUX2, CNPY4, VIPR1, EML6, WNT4, PEBP4, NSG1, SERPINB13, CD276, CSRP2, NCCRP1, CHI3L2, MARCKSL1, TGM2, PHETA1, SEMA3C, LTBP4, ST6GALNAC1, PGM2L1, NUDT16, FYN, ZNF608, THBD, FBN2, ALDH3B2, GAS6, RGS16, KIFC1, F2RL1, ACADSB, MUC5B, RPS6KA5, RCAN2, MCM10, UCP2, SCEL, KLHDC7A, ARNT2, MEGF9, ROBO3, LRRC75B, IQANK1, ALDH6A1, SOD2, SLC4A3, BGN, SLC38A7, SLC27A2, CHST6, SLC22A31, NTF4, RAP1GAP2, COL27A1, SOX9, CCL2, ADORA2B, NUMBL, ICAM1, NGFR, ALDH7A1, ANGPT1, B4GALT1, C16orf89, DBN1, MCCC2, COXFA4L3, ECM1, MDFI, CREG1, SLC25A5, VILL, SKIL, CPPED1, SDK2, HOMER3, FANCD2, FAM13A, P2RY6, KLK11, FAM171B, TBX6, COL4A2, CYP2A6, IRAK2, ATP8A1, GABRE, NQO1, VAV2, HYI, NT5DC2, KCTD15, KLHL5, SYTL5, MRC2, SCGB3A1, SLC22A3, SKA3, SIRPA, ITGA5, TMPRSS4, SFTPA1, SPOCD1, SERPINF1, DIXDC1, SAPCD2, ATOSB, PPP1R18, FGF2, CRYBG2, CDH26, LDLR, LRRC8C, BEAN1, RND1, ADAMTS7, SH2D4A, SOX4, FILIP1L, REEP2, DEPDC1, CAVIN2, NEK2, GABRP, DHRS9, IGF1R, RCSD1, HAS3, WIPF1, MMP2, TENM4, MSRB3, PIMREG, BPGM, EPHX1, SDK1, MAB21L4, CIMAP1B, TMEM59L, PLAAT4, CDH4, MUC1, RGS2, PLEK2, DDAH2, ALDH3B1, NXPH3, CXCL2, RNASE7, AKAP12, DACT2, CEACAM5, STAT4, FGFR3, GRB10, IVL, CDT1, WNT3, CSPG4, PGM2, FAM3B, ANKLE2, CYP27A1, BUB1, ST8SIA4, MUC16, AMN, SLC38A5, FHL3, THEM6, EREG, IGFBP6, MKI67, GALNT18, TMPRSS11E, SLC16A14, SLC16A5, DNMT3B, TUBA4A, IL32, DIP2C, ASPHD2, SLC6A15, SLC1A3, TEAD2, ACP3, TFPI2, KIF11, BCL2L14, NPR1, LOXL4, VASH1, PAX9, RAB26, NGEF, APLP1, ANKDD1B, PCSK9, SLC4A11, GLTP, PLCL2, ARHGEF18, SPAG5, SFXN4, SYNE3, DCBLD1, HELLS, LTB4R2, ADGRA2, PTPRE, GPX2, PTGFRN, MAP3K5, IFITM10
